Gene lists read by software from the paper's tables and supplementary files (Rummagene). Names were converted to human gene symbols, whatever the organism studied; row order is not kept.

Genes (14): MAB21L3 PLEKHM1 F5 F10 WHR1 C5 F3 CD80 F7 C4A C3 C9 ENPP3 F8
Column: 12885_2016_Article_2769.nxml--Subclone
Caption: the expression of different RTKs. Using Western blot analysis, we explored the expression of HER**1**  Expression of RTKs in MBCDF’s subpopulationsGroup 1B5B6C1C3C4D5B3B4Group2B2B7B10C5C9D4F3F5F7F8F10G11

Paper: PMC5028979
